Gene lists read by software from the paper's tables and supplementary files (Rummagene). Names were converted to human gene symbols, whatever the organism studied; row order is not kept.

Genes (5): CACNA1E, ARHGEF1, SERPINB1, AQP1, OCA2
Column: SE-005-D1SE00790D.nxml--Abbr
Caption: (leaving out atmospheric aerosol loading), and quantifies the biosphere integrity PB following Galán-Martín et al.45**Table 1**  Planetary boundary (PB), natural background level (NBL), safe operating space (SOS), current anthropogenic status (CS), and level of transgression (LT)CO2EIO3DOAPNLSCFWUBII

Paper: PMC8439148
